Gene lists read by software from the paper's tables and supplementary files (Rummagene). Names were converted to human gene symbols, whatever the organism studied; row order is not kept.

Genes (6): NLRP3, CCL2, CXCL2, IL6, PADI4, IL10
Column: 10753_2025_Article_2327.nxml-Table_1-Unnamed_0

Paper: PMC12722488
